Paper: PMC7237658
Source: Rummagene, which extracts columns of genes from supplementary tables. Genes are given as human symbols even where the study used another organism, and not in the table's order.

Column: 42003_2020_Article_975.nxml--Gene
Caption: (0.6% SDS, 400 mM NaCl, 100 mM EDTA, 10 mM Tris pH 7.5) and 0.**2**  PCR Primers (all specific for homo sapiens mRNAs)MAPTMDM2TP53CDKN1ADDB2ZMAT3RRM2BASCC3EI24GAPDHHPRT1
Genes (11): ZMAT3 GAPDH RRM2B TP53 MAPT CDKN1A ASCC3 EI24 HPRT1 MDM2 DDB2
